Source: Rummagene, which extracts columns of genes from supplementary tables. Genes are given as human symbols even where the study used another organism, and not in the table's order.

Genes (18): ABCA1, ABCG1, CPT1A, DHCR24, IL5RA, JARID2, LMNA, MSI2, MSMO1, NUP214, PDK4, PHGDH, SKI, SREBF1, TANK, TINAGL1, TRAF3IP3, TXNIP
Column: mmc2.xlsx-Table_S12-Unnamed_2

Paper: PMC11739919
